Paper: PMC9886283 (part 89 of 238)
Gene lists read by software from the paper's tables and supplementary files (Rummagene). Names were converted to human gene symbols, whatever the organism studied; row order is not kept.

Column: Table1.XLSX-target_module_dn_symbol-Unnamed_41
Caption: Click here for additional data file
Genes (2293): A2M AAAS AACS AAGAB AARS1 ABCC10 ABCD1 ABCE1 ABCF1 ABCF2 ABCF3 ABHD10 ABHD17A ACAD10 ACADVL ACAT2 ACBD3 ACE ACKR1 ACKR3 ACOT9 ACSS3 ACTL6A ACTL6B ACTR1B ACVR1 ACVR2A ACVRL1 ADA ADAM11 ADAM30 ADAMTS6 ADAMTSL4 ADAP2 ADAT1 ADD3 ADGRE2 ADGRE5 ADGRF5 ADGRL2 ADGRL3 ADH5 ADI1 ADIPOR1 ADO ADSL ADTRP AFAP1 AFG2B AFG3L2 AGBL5 AGFG1 AGFG2 AGL AGPAT4 AGPS AGT AHCY AHDC1 AIDA AIRIM AK1 AK2 AKAP5 AKAP7 AKR1B1 AKR7A2 AKT1 ALAS1 ALDH18A1 ALDH3B1 ALDOA ALDOB ALG5 ALOX15B AMD1 AMPD2 AMZ2 ANAPC1 ANAPC5 ANGPT2 ANGPTL4 ANKRD17 ANKRD27 ANKRD6 ANO2 ANO3 ANOS1 ANP32B ANP32E ANXA3 ANXA4 ANXA6 ANXA7 AP1G1 AP1S2 AP4M1 AP4S1 AP5S1 APBB1 APEH APEX1 APEX2 APMAP APOBR APOC1 APOD APOL6 APP APPBP2 APRT APTX AQP7 AQR AR AREL1 ARF6 ARFIP2 ARG2 ARHGAP1 ARHGAP12 ARHGAP35 ARHGEF17 ARID3B ARL2 ARMCX4 ARMCX5 ARNT2 ARPC1A ARPC1B ARPC3 ARPP19 ARPP21 ASCC1 ASCC3 ASF1B ASNSD1 ASPA ASPM ASPN ASS1 ATF1 ATF5 ATF6 ATG101 ATM ATMIN ATOSB ATOX1 ATP13A1 ATP13A2 ATP1A2 ATP1B1 ATP5F1B ATP5F1E ATP5MC1 ATP5MC3 ATP5ME ATP5PB ATP6AP1 ATP6AP2 ATP6V0B ATP6V1C1 ATP6V1D ATP8B2 ATR ATRAID ATRNL1 ATXN2L AUH AUNIP AURKA AURKAIP1 B2M B3GALT4 B3GAT3 B3GNT3 B4GALT4 B4GAT1 BAG3 BAHD1 BAK1 BANF1 BARD1 BASP1 BATF BATF3 BBS9 BCAP29 BCAS2 BCL2 BCL2L11 BCL7B BCL9 BECN1 BEGAIN BET1L BEX3 BEX4 BFAR BFSP1 BGN BID BIRC5 BLCAP BLK BLMH BLNK BLTP2 BLVRA BMI1 BMP7 BNIP3 BOLA1 BPHL BPTF BRCA2 BRD1 BRWD1 BSN BST2 BTBD1 BTG2 BUB1 BUB1B BZW1 C12orf43 C14orf93 C17orf75 C1QBP C1QTNF1 C1orf174 C21orf91 C2CD5 C5AR1 C6 C8orf33 CA4 CABP1 CACFD1 CACNA1C CACNA1G CACNA1H CACYBP CALU CALY CAMK1G CAND1 CANT1 CAP1 CAPN11 CAPN2 CAPZB CARM1 CARTPT CASC3 CASD1 CASK CASP4 CASP5 CASS4 CAT CBFB CBR1 CBX3 CBX4 CBY1 CCDC86 CCDC90B CCDC91 CCL16 CCL4 CCN2 CCNA2 CCNB1 CCNB1IP1 CCNB2 CCNC CCND3 CCNF CCNG1 CCNH CCNJ CCNT2 CCPG1 CCR2 CCR5 CCRL2 CCT3 CCT5 CCT8 CD151 CD164 CD1A CD1D CD300C CD320 CD37 CD40 CD5 CD59 CD81 CD82 CD99 CDC14A CDC16 CDC20 CDC25A CDC45 CDC50A CDCA3 CDCP1 CDH16 CDH22 CDH4 CDK1 CDK10 CDK12 CDK14 CDK19 CDK4 CDK5RAP3 CDK7 CDKAL1 CDKL1 CDKL2 CDKN3 CDON CELF1 CELF2 CELF3 CELSR2 CENPA CENPB CENPF CENPI CENPN CEP152 CEP164 CEP55 CEP68 CERS4 CES2 CFAP20 CFAP410 CFAP45 CFLAR CHCHD3 CHD5 CHEK2 CHERP CHFR CHGA CHM CHMP4A CHPT1 CHST8 CHTOP CIAO2B CIAPIN1 CIB2 CIDEA CIDEC CILP CIT CIZ1 CKAP4 CKLF CKS1B CKS2 CLASP2 CLCA4 CLCN6 CLCN7 CLDND1 CLEC10A CLEC1A CLEC2D CLEC5A CLIC4 CLIC5 CLN6 CLOCK CLSTN1 CLTB CLTC CLTCL1 CLUL1 CMC2 CNDP2 CNGA1 CNIH1 CNOT1 CNR2 COA3 COASY COG4 COG5 COL13A1 COL3A1 COL4A4 COL8A2 COL9A1 COLEC12 COMMD4 COPA COPB2 COPS7A COQ7 CORO1C CORO2A COTL1 COX11 COX15 COX17 COX4I1 COX5A COX6A1 COX6C COX7A2 COX7B COX8A CP CPD CPLANE1 CPLX2 CPNE3 CRABP2 CRADD CRAT CRB1 CREB1 CREB3L2 CRELD1 CRHR1 CRIM1 CRK CROT CRTAP CSE1L CSF1 CSF1R CSK CSNK1A1 CSPG4 CSRP1 CSTF1 CTDNEP1 CTNNBIP1 CTNND1 CTPS1 CTPS2 CTR9 CTTN CUL4B CUX1 CWC25 CXADR CXXC1 CXXC4 CYB561D2 CYC1 CYCS CYP11A1 CYP2D6 CYP2J2 CYP46A1 CYP7A1 CYREN CZIB DAG1 DARS1 DARS2 DBF4 DBT DCAF4 DCLK2 DCLRE1A DCN DCTD DCTN2 DCTN3 DDOST DDX17 DDX23 DDX39A DDX47 DDX56 DECR2 DEFB1 DEK DELE1 DENND1B DENND1C DENND4B DEPP1 DERA DESI2 DFFA DGAT1 DGKZ DHODH DHX15 DHX35 DHX58 DHX8 DIP2A DIPK1A DKC1 DLD DLG2 DLGAP5 DLST DLX5 DMXL1 DNAAF1 DNAH6 DNAJA1 DNAJA3 DNAJB4 DNAJB5 DNAJB9 DNAJC28 DNAJC4 DNAJC6 DNAJC9 DNM1 DNM1L DNM3 DNMT3B DOC2A DOK4 DPF3 DPH2 DPM1 DPP4 DRAP1 DRC4 DSC3 DSCC1 DSG1 DSG2 DSTYK DTYMK DUS4L DUSP11 DUSP4 DYNC1H1 DYNC2LI1 DYNLL1 DYNLT3 DYRK1A EAPP EBF2 EBP ECD ECHS1 ECI2 EDEM1 EDF1 EDIL3 EDRF1 EEF1A2 EFHC1 EFR3B EFS EGLN1 EGR2 EHD2 EHHADH EIF1 EIF2AK2 EIF3B EIF3F EIF4A1 EIF4A3 EIF4B EIF4EBP1 EIF4G3 EIF5 ELAVL1 ELK3 ELOVL1 ELOVL6 ELP1 EMC6 EMC8 EMC9 EML1 EML3 EMP1 EMP3 ENG ENO2 ENO3 ENOPH1 ENTPD1 ENTPD7 ENY2 EPB41L1 EPB41L2 EPHA4 EPHB1 EPHX1 EPN3 EPS8L1 ERAP1 ERBB2 ERBIN ERGIC2 ERH ERICH1 ERLIN2 ERN1 ERO1A ERP29 ERP44 ESPL1 ESRRA ESRRG ETFB ETV3 ETV4 ETV7 EXO1 EXOG EXOSC2 EXOSC4 EXOSC8 EXOSC9 EXT1 EZH1 EZR FAAP100 FABP5 FABP6 FADS1 FAM107A FAM114A1 FAM149B1 FAM162A FAM163A FAM20B FAM222B FAM3C FAM50B FANCI FAR2 FASN FASTK FASTKD3 FASTKD4 FAT1 FBL FBXO21 FBXO3 FBXO34 FBXO38 FBXO7 FBXO9 FBXW11 FCER1A FCER1G FCN1 FDFT1 FEZ1 FEZF2 FGF7 FGFBP1 FKBP1A FKBP3 FKBP4 FKTN FLNA FLOT1 FMO1 FMO3 FNBP1 FNBP4 FNDC3A FOCAD FOSL1 FOXM1 FOXN1 FPR1 FRMPD1 FRS3 FRY FRZB FSTL1 FSTL3 FTO FTSJ1 FTSJ3 FUS FUT1 FXN FXR2 FXYD6 FZD2 G3BP1 G3BP2 G6PD GABARAPL2 GABPB1 GABRA4 GADD45GIP1 GAK GALE GALK1 GALNT10 GALNT2 GALT GAMT GAS2L1 GATD3 GCC2 GCK GCKR GCLC GCNT1 GDF15 GDPD2 GET1 GFAP GFPT1 GFPT2 GFRA2 GFUS GGA3 GGCX GGT5 GIMAP6 GIN1 GINS1 GINS2 GJA5 GJC2 GLA GLB1 GLB1L GLI3 GLOD4 GLRX2 GLRX3 GMNN GMPPA GMPR GNA11 GNA14 GNAI2 GNAI3 GNAO1 GNAS GNG11 GNPAT GNPTAB GOLGA2 GOLT1B GON4L GPAA1 GPATCH2L GPBP1L1 GPD1 GPD2 GPI GPR137 GPR161 GPR162 GPR183 GPR22 GPR37L1 GPR63 GPRASP1 GPX1 GRAP GRB7 GREM1 GRIK1 GRK3 GRK5 GRN GRSF1 GRWD1 GSDMB GSS GSTM4 GSTP1 GSTZ1 GTF2E2 GTF2H4 GTF2H5 GTF3A GTPBP1 GZMM H1-2 H2AX H2BC11 H2BC12 H2BC21 H3-3B HACD3 HADH HAND2 HAPLN2 HARS2 HAT1 HAUS3 HAUS4 HBP1 HDAC2 HDAC5 HDAC6 HDHD5 HEATR3 HELLS HERC2 HES2 HEXB HGH1 HIBCH HIC1 HIF3A HINFP HIPK2 HIRIP3 HJURP HK2 HLA-DMB HLA-DOB HLA-DQA1 HMG20A HMG20B HMGB2 HMGCR HMGCS1 HMGN2 HMGN4 HMMR HMOX1 HNRNPA1 HNRNPA2B1 HNRNPD HNRNPL HNRNPR HOXA3 HOXA6 HPF1 HPGDS HPRT1 HPS1 HSD17B10 HSD17B11 HSD17B12 HSD17B6 HSF1 HSF2 HSP90B1 HSPA13 HSPA2 HSPA4 HSPA4L HSPA8 HSPBP1 HSPD1 HTATIP2 HTATSF1 HTR2A HTR2B HTT HYAL1 HYOU1 IARS1 IARS2 IBTK ICAM3 ICAM4 ICMT ID2 IDH1 IDH3B IDS IDUA IER3 IFFO1 IFI35 IFITM3 IFNGR1 IFRD2 IFT140 IFT25 IFT52 IGF1 IGFBP6 IGSF1 IKZF2 IL10RA IL15 IL18RAP IL24 IL36RN IL6ST IL7R ILK ILKAP ILRUN IMP3 IMPA2 IMPDH2 INA INHBB INPP1 INPP5K INSIG1 INTS5 INTS9 IP6K2 IPO13 IPO5 IPO7 IPO9 IQCB1 IQGAP1 IQSEC1 IRAK1 IRF2BP1 IRF6 ISG15 ISOC1 ITGA1 ITGA6 ITGAE ITGB1BP1 ITGB5 ITPR3 ITSN2 JADE1 JADE2 JAG1 JCAD JMJD6 JPT1 JTB JUN JUND KANK3 KARS1 KAT2B KAT7 KATNB1 KATNIP KCNAB2 KCND2 KCNJ16 KCNJ2 KCNJ3 KCNJ9 KCNMB2 KCNMB4 KCNS3 KCTD13 KDELR2 KDELR3 KDM2A KDM3A KDM4D KDR KEAP1 KHDRBS1 KHDRBS2 KHSRP KIAA0586 KIAA1549L KIF15 KIF1A KIF20A KIF22 KIF23 KIF2A KIF2C KIF4A KIF5A KIF5B KIFBP KITLG KLF10 KLF13 KLF3 KLF8 KLHDC10 KLHL18 KLHL24 KMT2B KMT5A KNL1 KPNA2 KPNA4 KPNA5 KRT10 KRT16 KRT18 KRT19 KRT32 KRT37 LAD1 LAMA2 LAMB2 LAMC2 LAMTOR2 LARP1 LARP4B LASP1 LAX1 LBR LDAH LDB3 LDHB LEP LEPROT LGALS3BP LGALS9 LHPP LIF LIG1 LILRB2 LIMD2 LMBR1L LMNA LMNB1 LMO3 LOXL1 LPAR1 LPAR6 LPGAT1 LRFN3 LRP1 LRP10 LRP12 LRP2BP LRPAP1 LRRC14 LRRC32 LRRC47 LRRC61 LRRK1 LRRN2 LRRTM4 LSM3 LSM4 LSM5 LSM6 LSM7 LTBR LXN LY6G6C LYPLA1 LYRM4 MACF1 MACROH2A1 MAD2L1 MAGEL2 MAGI2 MAK MAN2A1 MAOA MAP2 MAP2K2 MAP2K5 MAP2K6 MAP3K11 MAP3K2 MAP3K4 MAP3K7 MAP4 MAP4K1 MAP4K2 MAP4K4 MAP6D1 MAPKAPK2 MAPRE2 MARCKSL1 MATK MATN2 MAVS MAZ MB MBIP MBTD1 MC4R MCAT MCL1 MCM10 MCM4 MCM5 MCTS1 MCUB MDC1 MDK ME2 MECR MED1 MED16 MED22 MEPCE METAP1 METAP2 METTL5 MFAP2 MFAP3L MFNG MGAT2 MGAT4B MICA MICU1 MIER2 MIF MILR1 MKI67 MKKS MKNK1 MKNK2 MKRN1 MKRN2 MLC1 MLEC MLX MMP17 MMP27 MMP9 MMUT MNX1 MOB3B MOK MOSPD1 MPC1 MPHOSPH9 MPPE1 MPRIP MPST MPZL1 MR1 MRM3 MRPL12 MRPL16 MRPL17 MRPL19 MRPL2 MRPL20 MRPL24 MRPL33 MRPL39 MRPL46 MRPS12 MRPS16 MRPS22 MRPS30 MRPS31 MRPS33 MRPS34 MRPS35 MRPS7 MRS2 MSH6 MSN MSR1 MTCH2 MTDH MTERF3 MTFR1 MTHFD2 MTHFSD MTOR MTPAP MTSS2 MTUS2 MVP MYBL2 MYBPC3 MYCBP MYCBP2 MYCL MYH11 MYL5 MYL9 MYO15B MYO1C MZB1 MZT2A N4BP2L1 N4BP3 NAA50 NALF2 NAP1L1 NAT10 NAXD NBEAL2 NBPF10 NBR1 NCAPG NCAPG2 NCBP2 NCOA4 NCSTN NDC1 NDC80 NDRG4 NDUFA3 NDUFA9 NDUFAB1 NDUFAF1 NDUFB4 NDUFV1 NEFM NEIL3 NEK1 NEK11 NEK2 NEK9 NELFB NELFE NEMP1 NENF NEO1 NET1 NEUROD6 NFATC2IP NFIX NFKBIE NFYB NGFR NHERF1 NHERF2 NHP2 NINJ1 NINL NIPA2 NIPAL3 NIPBL NIPSNAP1 NIPSNAP3B NKIRAS2 NKX3-1 NLRX1 NME4 NOAZFP NOL8 NOL9 NOLC1 NONO NOP10 NOP2 NOP56 NOTCH1 NOTCH2 NOTCH4 NOX4 NPAS3 NPAT NPC1 NPDC1 NPIPB3 NPLOC4 NPM3 NPY NQO1 NR2F6 NRBF2 NREP NRG2 NRIP1 NRIP3 NRP1 NRXN1 NRXN2 NSA2 NSG1 NSL1 NT5DC2 NUCKS1 NUDCD3 NUP107 NUP133 NUP153 NUP188 NUP205 NUP42 NUP50 NUP54 NUP62 NUP85 NUP88 NUSAP1 NVL NXN NXPH4 NXT1 OARD1 OAZ2 ODC1 ODF2 OGG1 OIP5 OMD OPA1 OPRL1 OR10H3 ORC3 ORC6 ORMDL2 OS9 OSBPL10 OSBPL9 OXA1L OXSR1 P2RX7 P3H2 P3H3 P3H4 P4HB PACS1 PADI2 PAFAH1B1 PAFAH1B3 PAFAH2 PAIP2B PAK1IP1 PAK4 PALM PALMD PANK2 PAPOLG PAPSS2 PARP1 PARP11 PARP2 PARPBP PAWR PAXIP1 PBXIP1 PCBD1 PCDH1 PCDH17 PCDH7 PCDHA9 PCDHB12 PCGF2 PCLAF PCLO PCM1 PCNA PCYT1A PCYT1B PDCD1LG2 PDCD5 PDE5A PDE6B PDE6D PDE8B PDGFB PDGFD PDGFRL PDHX PDIA3 PDIA4 PDIA5 PDK2 PDLIM1 PDLIM5 PDSS1 PDXK PDYN PDZD7 PELI1 PEMT PEPD PER1 PERP PEX1 PEX10 PFAS PFN1 PGAM1 PGAP3 PGAP4 PGLS PGM1 PGPEP1 PGRMC1 PHB2 PHF20L1 PHGDH PHKA2 PHKG2 PHLDA1 PIAS2 PIDD1 PIGA PIGF PIGK PIGN PIGT PIGV PIK3C3 PIK3CA PIK3R3 PIN1 PIP4K2B PIP5K1A PITPNB PITRM1 PKD2 PKIA PKMYT1 PLA2G15 PLA2G2A PLA2G3 PLA2G4A PLA2G5 PLA2R1 PLAUR PLCB3 PLCH2 PLD2 PLEKHA1 PLEKHA5 PLEKHG3 PLEKHH3 PLEKHO1 PLIN3 PLK1 PLK3 PLOD3 PLPP2 PLPP3 PLPPR1 PLS1 PLSCR3 PLVAP PLXNA2 PLXNB2 PLXNB3 PMEPA1 PMPCA PMPCB PNKP PNO1 PNP PODXL2 POFUT1 POGK POGZ POLA1 POLA2 POLD3 POLDIP2 POLE3 POLG2 POLL POLR2G POLR2I POLR2K POLR2L POLR3C POLR3D POLR3E POMGNT1 POMT2 POP4 POP5 POP7 PORCN POU3F1 POU3F3 PPCDC PPFIBP2 PPIA PPIB PPID PPIE PPIH PPIP5K2 PPM1E PPP1CA PPP1R37 PPP1R8 PPP2R2A PPP2R5A PPP2R5E PPP4C PRAMEF10 PRC1 PRDM10 PRDM13 PRDX2 PRDX3 PRDX4 PRG4 PRICKLE3 PRIM2 PRKAA1 PRKAB2 PRKACA PRKAR1A PRKAR2A PRKCQ PRKG1 PRKN PRMT1 PROCR PROS1 PRPF19 PRPF39 PRPF4 PRPF40A PRR7 PRRX2 PRSS23 PRUNE2 PSAT1 PSG2 PSIP1 PSKH1 PSMA1 PSMA3 PSMA4 PSMA7 PSMB2 PSMB4 PSMB5 PSMB7 PSMB9 PSMC1 PSMC3IP PSMC5 PSMC6 PSMD1 PSMD11 PSMD13 PSMD3 PSMD4 PSMD8 PSMD9 PSME1 PSMF1 PSMG1 PSORS1C2 PTBP2 PTGDR PTGES PTGS1 PTH1R PTN PTOV1 PTPN1 PTPN12 PTPN2 PTPN21 PTPN22 PTPN7 PTPRE PTPRH PTPRK PTPRU PTTG1 PUF60 PUS7 PWP1 PXDN PXMP2 PYCR1 PYGB QDPR RAB11A RAB28 RAB29 RAB3D RAB5A RAB5B RAB6B RABAC1 RABGAP1 RABIF RABL3 RACGAP1 RAD1 RAD21 RAD23A RAD51AP1 RAD54L RAD9A RAE1 RALA RALGAPB RAN RANBP17 RANGAP1 RAP1B RAP2A RAPGEF5 RARRES2 RARS1 RASL11B RASSF7 RB1CC1 RBBP5 RBFA RBL1 RBM12B RBM14 RBM15 RBM15B RBM23 RBM34 RBM47 RBM8A RCC1 RCC1L RCHY1 RCN1 REC8 RECQL REEP4 RERGL RETREG3 RFC2 RFC4 RFNG RFPL2 RFWD3 RFX5 RGCC RGS2 RGS4 RGS5 RHBDF1 RHBDF2 RHEB RHOA RHOBTB1 RHOF RHOT2 RIC3 RIGI RINT1 RIPK2 RIPOR1 RIT1 RLF RMDN1 RMI1 RMND5B RNASE1 RNASEH2A RNASEL RND3 RNF10 RNF114 RNF122 RNF13 RNF19A RNF4 RNFT1 RNMT RNPEP RNPS1 ROBO4 RPA1 RPA2 RPA3 RPH3A RPIA RPL22 RPL23A RPL26L1 RPL27A RPL28 RPL31 RPL35 RPL35A RPL36 RPL36AL RPL41 RPL5 RPL6 RPL7A RPL8 RPLP0 RPP30 RPP40 RPRD1A RPRD2 RPRM RPS14 RPS19 RPS2 RPS20 RPS23 RPS24 RPS27 RPS27A RPS3A RPS4Y1 RPS6KA1 RPS7 RPS8 RPS9 RPSA RRAGB RRAGC RRAGD RRAS RRM1 RRM2 RRP15 RRP1B RSAD1 RSRC1 RSRP1 RTCA RTF2 RTN2 RTN3 RUBCNL RUNX2 RUSC1 RUVBL1 RWDD1 RWDD2B RXRB RYR3 S100A13 S100A3 S100A4 S100A6 S100A8 S1PR5 SACM1L SALL2 SAMM50 SAR1A SAR1B SARAF SARDH SBNO2 SCAF4 SCAF8 SCAMP5 SCAND1 SCARB1 SCCPDH SCEL SCG5 SCGB1D2 SCN4A SCN8A SCNN1D SCP2 SCRN1 SCUBE2 SDF2 SDHA SDHB SDS SEC11A SEC13 SEC23A SEC23IP SEH1L SEL1L SELENOW SEMA4F SENP3 SENP6 SERF2 SERPINA1 SERPINB3 SERPINE2 SERPING1 SERPINH1 SERTAD3 SETD3 SF3B3 SFPQ SFRP1 SFXN1 SGCB SGF29 SGPL1 SGTA SH2D1A SH2D3A SH3BP1 SH3BP5 SH3GL2 SH3GL3 SH3PXD2A SHB SHC1 SHMT2 SHOC2 SHOX2 SIAH1 SIDT1 SIGLEC7 SIGLEC9 SIRT4 SIRT5 SIRT7 SIT1 SIVA1 SKAP2 SKIC2 SKIC8 SKP1 SLAMF8 SLC11A2 SLC12A6 SLC15A3 SLC19A1 SLC19A2 SLC1A6 SLC22A4 SLC24A2 SLC25A1 SLC25A10 SLC25A11 SLC25A13 SLC25A22 SLC25A32 SLC25A4 SLC25A46 SLC25A6 SLC2A11 SLC2A3 SLC2A6 SLC2A9 SLC30A5 SLC35A1 SLC35G2 SLC38A10 SLC39A4 SLC4A3 SLC50A1 SLC75A1 SLC7A11 SLC7A4 SLC7A5 SLC7A7 SLC8A2 SLCO3A1 SLIRP SLTM SMARCA4 SMARCC1 SMARCD1 SMARCD2 SMC4 SMCHD1 SMG6 SMNDC1 SMPD3 SMS SMU1 SMYD3 SNAI1 SNAI2 SND1 SNED1 SNF8 SNRNP27 SNRPA SNRPA1 SNRPC SNRPD1 SNRPD2 SNRPE SNRPF SNRPN SNTA1 SNTB2 SNUPN SNW1 SNX1 SNX13 SNX17 SNX19 SNX6 SOCS2 SON SORBS1 SORBS3 SORCS3 SORD SOS1 SOSTDC1 SOX4 SP4 SPA17 SPAG7 SPARCL1 SPC25 SPDL1 SPEG SPG21 SPI1 SPR SPRED2 SPRYD7 SPSB1 SPTBN2 SPTBN5 SQSTM1 SRM SRP14 SRP54 SRPRB SRRM1 SRSF3 SRSF4 SRSF7 SS18L1 SSB SSBP3 SSR2 SSRP1 SSX7 ST13 ST3GAL2 ST3GAL4 ST6GALNAC4 ST8SIA3 STAG1 STAMBP STAP1 STARD5 STAT2 STAU2 STC1 STEEP1 STK17A STK24 STK25 STMN1 STOML2 STUB1 STX10 STX4 STXBP2 STYK1 SUB1 SUCO SULT1A1 SUMO3 SUPT20H SUPV3L1 SUV39H1 SUZ12 SVIL SYF2 SYNCRIP SYPL1 TAC3 TACC2 TACC3 TAF10 TAF11 TAF4B TAF5 TALDO1 TANC2 TARS2 TASOR TAX1BP3 TBC1D10B TBC1D17 TBC1D5 TBKBP1 TBL1X TBP TBX6 TCEA1 TCEA2 TCERG1 TCF12 TCN1 TDP1 TECR TELO2 TENT4A TEP1 TERF2IP TES TESK1 TEX264 TFAM TFAP2A TFDP1 TFPI TGFB1I1 TGFBR2 THADA THAP1 THAP10 THAP11 THNSL1 THOC5 THOC7 TIMELESS TIMM23 TIMM8B TIMM9 TIMP1 TK1 TKT TLCD3A TLE1 TLK2 TLN1 TLN2 TLR3 TLR6 TM6SF1 TM7SF2 TM9SF2 TM9SF3 TMBIM6 TMCO1 TMED10 TMED2 TMED3 TMEM109 TMEM11 TMEM120B TMEM127 TMEM132A TMEM144 TMEM147 TMEM158 TMEM187 TMEM214 TMEM231 TMEM248 TMEM258 TMEM35A TMEM50A TMEM50B TMEM59 TMEM63A TMOD3 TMUB2 TMX1 TMX2 TNF TNFAIP2 TNFAIP6 TNFRSF11A TNFRSF21 TNFRSF9 TNFSF8 TNIK TNIP1 TNKS TOB1 TOM1 TOM1L2 TOMM20 TOMM34 TOMM70 TOP2A TOP2B TOR4A TOX4 TP53BP1 TP53I11 TP53I3 TP63 TP73 TPI1 TPM1 TPX2 TRA2B TRAF3IP2 TRAIP TRAP1 TRAPPC10 TRAPPC2 TRAPPC3 TRAPPC4 TRDMT1 TRIM2 TRIM23 TRIM28 TRIM3 TRIM31 TRIM37 TRIM46 TRIM62 TRIP13 TRMT1L TRMT2A TSC22D1 TSEN2 TSKU TSNAXIP1 TSPAN13 TSPAN14 TSPAN3 TSPAN4 TSPYL1 TSR1 TST TTLL12 TTPAL TUBB TUBB6 TUBG1 TUBGCP2 TUBGCP5 TUFM TWF1 TWF2 TWSG1 TXN2 TXNL4A TXNRD1 TXNRD3 TYMP TYMS U2AF2 U2SURP UAP1 UBA3 UBAP2L UBE2A UBE2C UBE2D4 UBE2E1 UBE2G1 UBE2N UBE2Z UBE3A UBE3C UBR7 UCN UCP2 UEVLD UFC1 UFM1 UGCG UGDH UNC5C UNG UPF2 UQCC1 UQCR10 UQCRC1 UQCRC2 URB1 URM1 USF2 USP1 USP12 USP2 USP22 USP27X USP36 USP47 USP48 USP5 USP6NL USP7 USP8 UTP18 UXT VAMP7 VAPB VAV2 VCP VCPIP1 VCPKMT VDAC1 VDAC2 VDAC3 VEGFA VEGFD VIPR2 VKORC1 VNN2 VPS16 VPS26A VPS28 VPS53 VRK1 VTN VWA1 WASF1 WASF2 WASHC4 WASHC5 WBP1L WDR12 WDR19 WDR25 WDR41 WDR55 WDR6 WDR77 WDR82 WDTC1 WHR1 WIPF2 WIPI1 WNT4 WSB2 WWC3 XBP1 XCL1 XPO1 XPO4 XPO6 XPOT XRCC5 XRCC6 XYLT1 YARS1 YEATS2 YIF1A YIPF4 YPEL1 YTHDC1 YTHDF2 YY1AP1 ZBED8 ZBTB1 ZBTB22 ZBTB3 ZBTB33 ZC3H11A ZC3H4 ZC4H2 ZDHHC24 ZDHHC3 ZDHHC6 ZER1 ZFAND3 ZFC3H1 ZFP36 ZFP36L2 ZKSCAN8 ZMAT4 ZMAT5 ZMPSTE24 ZMYM1 ZMYM4 ZMYND10 ZMYND11 ZNF117 ZNF154 ZNF189 ZNF207 ZNF215 ZNF225 ZNF235 ZNF273 ZNF276 ZNF281 ZNF334 ZNF354A ZNF365 ZNF395 ZNF426 ZNF428 ZNF44 ZNF446 ZNF451 ZNF484 ZNF500 ZNF550 ZNF557 ZNF609 ZNF623 ZNF667 ZNF669 ZNF675 ZNF692 ZNF711 ZNF74 ZNF79 ZNHIT3 ZNRD2 ZSCAN32 ZSWIM1 ZSWIM8

Column: Table1.XLSX-target_module_dn_symbol-Unnamed_42
Caption: Click here for additional data file
Genes (2307): A2M AAR2 AARS1 ABCA3 ABCB1 ABCB7 ABCC1 ABCC2 ABCC9 ABCD2 ABCF1 ABCF3 ABCG4 ABHD10 ABHD18 ACACA ACADVL ACAP2 ACAT2 ACD ACE ACHE ACKR1 ACKR3 ACLY ACOT11 ACOT9 ACOX1 ACP6 ACSL3 ACTN3 ACTR8 ACVRL1 ACYP2 ADA2 ADAM17 ADAM23 ADAM30 ADAMTS9 ADAP2 ADCK2 ADCY2 ADD1 ADD3 ADGRG1 ADGRL1 ADGRL3 ADGRL4 ADH5 ADI1 ADM ADNP ADO ADORA1 ADSL ADTRP AFF4 AFG3L2 AGFG1 AGFG2 AGGF1 AJAP1 AK1 AKAP17A AKAP6 AKAP7 AKR1A1 AKR1B1 AKR7A2 ALAD ALAS1 ALDH1B1 ALDH2 ALDH3B1 ALDH4A1 ALDH8A1 ALDH9A1 ALDOA ALG3 AMDHD2 AMIGO2 AMOTL2 AMPD2 ANAPC1 ANAPC10 ANAPC5 ANG ANGEL1 ANKRD1 ANKRD46 ANO2 ANP32B ANP32E ANXA5 ANXA6 ANXA7 AOC2 AP1B1 AP2M1 AP3S1 AP5Z1 APBA2 APEH APEX1 APIP APLNR APLP1 APMAP APOBEC3G APOL1 APPL1 APRT APTX AQP1 AQP4 AQP5 AQP7 ARB2A ARF1 ARFGAP1 ARFIP2 ARGLU1 ARHGAP1 ARHGAP33 ARHGAP35 ARHGAP4 ARHGEF2 ARID4A ARID4B ARL4A ARL4C ARL6IP1 ARL6IP4 ARMC6 ARMC8 ARMCX4 ARPC2 ARPC5L ARPP21 ARSB ARSD ASAP1 ASF1B ASIC2 ASIC3 ASNSD1 ASPM ASS1 ASTN1 ASTN2 ASXL1 ATAD2 ATAT1 ATF3 ATF5 ATG4A ATMIN ATOX1 ATP10B ATP11B ATP13A2 ATP1B1 ATP1B3 ATP2A2 ATP2B2 ATP5F1D ATP5F1E ATP5IF1 ATP5MC1 ATP5MJ ATP5PD ATP6V0A1 ATP6V0B ATP6V1D ATP6V1E1 ATP6V1G1 ATRNL1 AUH AURKA AURKB AVPI1 AZIN1 B3GALT2 B4GALNT1 B4GAT1 BACE2 BAD BAG5 BAHD1 BAIAP3 BAZ1A BAZ2A BCAP29 BCL2A1 BCL3 BCL9 BCLAF1 BDNF BEAN1 BECN1 BEST1 BID BIK BIN1 BIRC5 BLCAP BLMH BLTP3B BLZF1 BMP6 BMS1 BNC1 BNC2 BNIP3L BOP1 BPHL BPNT2 BPTF BRD7 BRF1 BRPF1 BRSK2 BRWD1 BST2 BTAF1 BTBD1 BTN3A3 BUB1 BUD23 BUD31 BYSL BZW1 C11orf24 C12orf43 C1QBP C1QTNF1 C1orf116 C1orf54 C2 C2CD5 C4BPA C6orf62 CA11 CA2 CA4 CACNA1C CACNG2 CAD CALCOCO1 CALD1 CALM3 CALU CAMK1D CAMK2N1 CAMK4 CAMKV CAMTA2 CAND2 CANT1 CANX CAP2 CAPN11 CAPN15 CAPN3 CAPNS1 CASC3 CASK CAST CAV1 CAV2 CAVIN1 CAVIN2 CBFA2T2 CBFB CBLN1 CCDC59 CCDC6 CCDC86 CCHCR1 CCKBR CCL11 CCL19 CCNA2 CCNB1 CCNB2 CCND1 CCPG1 CCR2 CCR5 CCT2 CCT3 CCT4 CCT6A CCT7 CCT8 CD151 CD160 CD163 CD2 CD209 CD300C CD37 CD72 CD79B CD93 CDA CDADC1 CDC20 CDC25A CDC25B CDC25C CDC27 CDC37L1 CDC42 CDCA3 CDCA4 CDCA8 CDH13 CDH22 CDH6 CDIP1 CDK1 CDK13 CDK18 CDK2 CDK3 CDK4 CDK5R2 CDK7 CDKL1 CDKL2 CDKL3 CDKN1A CDKN3 CDT1 CDV3 CDYL CEBPB CEMIP2 CENPB CENPF CENPQ CENPU CEP131 CEP135 CEP164 CEP170 CEP250 CEP295 CERK CETN3 CFAP410 CGRRF1 CHAC1 CHCHD2 CHEK2 CHI3L1 CHIC2 CHMP1B CHMP4A CHN2 CHPF CHPT1 CHST12 CHSY1 CIAPIN1 CIB2 CIDEA CIDEC CIRBP CIT CITED1 CKAP2 CKAP4 CKAP5 CKS1B CKS2 CLASRP CLCC1 CLCN4 CLDN3 CLEC10A CLEC16A CLEC3B CLEC5A CLIC4 CLIP3 CLPTM1 CLSTN1 CLTC CLUH CMA1 CMC2 CMKLR1 CMPK1 CNDP2 CNIH1 CNKSR1 CNNM4 CNOT4 CNOT9 CNP CNTLN COA1 COASY COBL COBLL1 COG2 COG4 COG7 COL13A1 COL5A1 COL8A2 COLQ COMMD4 COPA COPS2 COPS7A COPZ1 COQ10B COQ2 COQ4 COTL1 COX15 COX16 COX4I1 COX6B1 COX7A1 COX7C COX8A CPE CPLANE1 CPNE3 CPNE6 CPSF4 CPSF6 CR2 CREB1 CREBBP CREG1 CRHR1 CRK CRKL CROCC CRTAP CRYAB CRYBG2 CRYL1 CRYZ CSF1 CSF1R CSNK1A1 CSNK1G2 CSNK1G3 CSNK2A2 CSRNP3 CSRP1 CSTPP1 CTC1 CTDNEP1 CTIF CTNNB1 CTNND1 CTR9 CTRL CTSD CTSE CTSF CTSL CUL1 CUL4B CUX1 CUX2 CWC25 CX3CL1 CXCL6 CYB561 CYB5R2 CYB5R4 CYC1 CYCS CYP11A1 CYP1B1 CYP2E1 CYP4F11 CYP4F12 CYP7B1 DAD1 DAG1 DAGLA DAPK2 DAPP1 DBF4B DCAF10 DCAF17 DCBLD2 DCLRE1B DCN DCP1A DCP2 DCTD DCTN3 DCTPP1 DDIT4 DDX19A DDX39A DDX46 DDX49 DDX50 DDX54 DDX56 DECR1 DEF6 DEGS1 DEK DENND1A DENND1B DENND4B DENND6B DEPTOR DERA DGCR8 DHPS DHRS1 DHRS3 DHRS9 DHX15 DHX57 DIAPH2 DIDO1 DIPK1A DIXDC1 DKC1 DKK3 DLAT DLD DLG3 DLGAP5 DLK2 DNAAF1 DNAI4 DNAI7 DNAJA1 DNAJA3 DNAJB5 DNAJC17 DNAJC24 DNAJC4 DNAJC8 DNAJC9 DNM1 DNM1L DNMBP DNMT3A DNPEP DOCK3 DOCK5 DOLK DPEP1 DPH2 DPH5 DPY19L1 DPYSL4 DRAP1 DRC4 DSC1 DSCC1 DSE DSN1 DTL DTX3 DTX4 DTYMK DUSP11 DUSP14 DUSP26 DUT DYM DYNC1I2 DYNC1LI1 DYNLL1 EBP ECHDC1 ECHS1 ECI1 ECI2 EDAR EDC4 EDEM1 EDF1 EDN1 EDRF1 EEF1A1 EEF1B2 EEF1D EFHD2 EFR3B EFS EGFR EIF1B EIF2AK3 EIF2B1 EIF3B EIF3D EIF3E EIF3F EIF4A1 EIF4EBP1 EIF4EBP2 EIF4G3 EIF5 ELAVL2 ELF2 ELF4 ELL2 ELOVL2 ELOVL4 ELP1 ELP4 EMC6 EMC7 EMC8 EML3 EMP1 EN1 ENAH ENO1 ENOPH1 ENOX2 ENTPD1 ENTREP2 EPB41L2 EPB41L4A EPB41L4B EPHX2 EPN3 EPRS1 EPS15 ERBB2 ERCC2 ERCC6L ERCC8 ERG28 ERICH1 ERMAP ERO1A ESR1 ETFB ETHE1 ETS1 ETV4 ETV7 EVI2A EVL EXO1 EXOC1 EXOSC4 EXOSC7 EXOSC9 EXT1 EXTL1 EZH2 F12 FABP3 FABP5 FABP7 FADS3 FAM110B FAM110D FAM111A FAM120A FAM131B FAM149B1 FAM169A FAM193A FAM20B FAM216A FAM222B FAM53B FANCG FASTKD3 FAT1 FBL FBXL18 FBXO2 FBXO28 FBXO7 FBXW11 FCHO1 FCMR FCRL2 FDFT1 FDXR FECH FEN1 FEZF2 FFAR3 FGD2 FGF12 FGF13 FGFR2 FGL2 FHL2 FIS1 FKBP11 FKBP15 FKBP1A FKBP3 FKBPL FLNA FLNB FLNC FLOT2 FLRT1 FLT1 FMNL1 FMR1 FN1 FOSL1 FOXA1 FOXA2 FOXI1 FOXJ2 FOXK2 FOXO3 FPGT FRG1 FRMD4A FSTL1 FSTL3 FTL FUT1 FUT3 FUT6 FZD1 FZD5 G3BP1 G6PC3 GAB1 GABBR1 GABPB1 GABRD GABRE GABRG3 GALE GAREM1 GAS2 GATAD2A GBE1 GCFC2 GCHFR GCK GCLC GCLM GCN1 GDE1 GDF15 GDI2 GDPD3 GEMIN2 GFPT1 GFUS GINS1 GINS2 GINS3 GINS4 GJA1 GJA5 GJC2 GK3 GLB1 GLOD4 GLRX GLRX2 GLT8D2 GLUD1 GLUL GLYR1 GMPPA GNA12 GNAI2 GNAS GNB1 GNB2 GNB5 GNG12 GNG13 GNG3 GNLY GNPTAB GNRH1 GOLT1B GON4L GOT2 GPALPP1 GPI GPM6A GPN3 GPNMB GPR132 GPR137B GPR3 GPR39 GPR63 GPR87 GPRASP3 GPRIN2 GPX4 GRAMD1C GRB10 GRB7 GRIA2 GRK5 GRM3 GRPEL1 GSDMB GSK3A GSS GSTA1 GSTA3 GSTM3 GSTM4 GSTZ1 GTF2A2 GTF2H5 GTPBP8 GTSE1 GYS1 GYS2 GZMK H2AX H2BC12 H2BC21 H3-3B H6PD HADHA HAPLN1 HAT1 HAUS4 HBP1 HBQ1 HDAC2 HDAC9 HEATR3 HECA HECTD4 HEMK1 HEXA HEXB HFE HGD HHAT HIBCH HIF1A HIF1AN HIGD1A HIGD1B HIGD2A HIKESHI HJURP HLA-DPA1 HLX HMG20B HMGB1 HMGB3 HMGCS1 HMGN2 HMMR HNRNPA2B1 HNRNPA3 HNRNPC HNRNPD HNRNPF HNRNPH3 HOMER1 HOOK2 HOXA4 HOXB2 HOXC11 HPD HPN HPS1 HPS4 HRH1 HRK HROB HS1BP3 HS3ST3A1 HSBP1 HSD17B10 HSD17B11 HSD17B12 HSDL2 HSP90AA1 HSPA1A HSPA6 HSPA8 HSPA9 HSPB1 HSPD1 HSPE1 HTATIP2 HTR2A HTT HYAL3 HYI IARS1 IARS2 IBTK ICA1 ICMT ICOSLG IDH1 IDH3G IDO1 IDUA IER2 IFIT5 IFRD2 IFT52 IGF1R IGF2BP2 IGF2R IKZF3 IL10RA IL13RA1 IL2RG IL33R IL36G IL36R IL3RA ILK IMP3 IMPA1 IMPA2 IMPACT IMPDH1 IMPDH2 ING1 ING4 INPP1 INPP5F INSIG1 INTS1 INTS8 IPO13 IPO5 IPO7 IQCB1 IQGAP1 IQSEC2 IRAG2 IRF9 ISOC1 ISOC2 ITFG1 ITGA8 ITGB1BP1 ITGB5 ITGBL1 ITM2A JADE1 JADE2 JMJD1C JMJD4 JMJD6 JPT1 JRKL KARS1 KAT7 KBTBD11 KCND2 KCNE4 KCNG1 KCNH6 KCNJ9 KCNK12 KCNMB3 KCNN3 KCNN4 KCNQ1 KCTD13 KCTD17 KCTD2 KCTD5 KCTD9 KDELR1 KDELR2 KDELR3 KDM1A KDM3A KDM4B KDM5A KDM5C KDM6A KDR KEAP1 KHDRBS1 KHDRBS2 KHSRP KIAA0586 KIF11 KIF13B KIF17 KIF18B KIF1C KIF20A KIF2C KIF3A KIF4A KIF5A KIF5B KLF8 KLHL21 KLHL4 KLK1 KLRF1 KNL1 KNTC1 KPNA4 KPNB1 KRAS KRCC1 KRT10 KRT14 KRT18 KRT2 KRT23 KRT32 KRT37 KRT5 KRT9 LAMB3 LAMC1 LAP3 LARS2 LASP1 LAX1 LBH LBR LCMT2 LCP1 LDAF1 LDHB LDLRAD4 LEPROTL1 LETMD1 LFNG LGALS4 LGMN LGR4 LHCGR LHX6 LIF LIG1 LIG3 LIMA1 LINS1 LIPA LITAF LMF1 LMNB1 LMNB2 LMO4 LMTK1 LNPEP LONRF3 LOXL2 LPAR6 LPGAT1 LRIG2 LRP10 LRP12 LRPAP1 LRRC1 LRRC41 LRRC59 LRRK1 LRRTM4 LSM1 LSM2 LSM3 LSM4 LSM5 LSM6 LSM7 LTB LTBP3 LTN1 LUZP2 LY6G6C LYPD3 LYPLA1 LYRM1 M6PR MACF1 MACIR MACROD1 MAD2L1 MAFF MAG MAGED1 MALL MAN2B1 MANSC1 MAP1LC3B MAP3K4 MAP3K6 MAP3K7CL MAP6D1 MAPK1 MAPK3 MAPK6 MAPK7 MAPK8IP2 MAPK9 MAPKAPK2 MARCKSL1 MATCAP2 MATR3 MAU2 MB MBIP MBOAT7 MBTPS1 MC4R MCC MCF2L MCM10 MCM3AP MCM5 MCM6 MCM7 MCOLN3 MCTS1 MCUR1 MDC1 MDH1 ME1 MED1 MED12 MED22 MED7 MED9 MELK MEST MET METAP1 METTL22 METTL4 MFN2 MGAT2 MGLL MGST2 MGST3 MIF MIIP MIS18A MKKS MKNK1 MKRN1 MLEC MLF2 MLH3 MLLT10 MLST8 MMP12 MMP15 MMP16 MMP17 MMP19 MMP2 MMP3 MMRN2 MN1 MNAT1 MNMIP1 MOAP1 MOB3B MOCS1 MON2 MOSPD2 MPV17 MPZL1 MRFAP1L1 MRM3 MRPL12 MRPL17 MRPL19 MRPL2 MRPL20 MRPL22 MRPL23 MRPL3 MRPL57 MRPL9 MRPS12 MRPS16 MRPS2 MRPS22 MRPS28 MRPS31 MRPS33 MRPS35 MRPS7 MSMO1 MSN MT1E MT1X MTCL1 MTG1 MTHFD2 MTHFSD MTMR1 MTMR14 MTMR9 MTOR MTR MTRF1 MUTYH MVD MXI1 MXRA5 MYBBP1A MYBPH MYC MYCBP MYDGF MYG1 MYH14 MYH7B MYL12A MYL6B MYO10 MYO1D MYOT MYOZ3 MYT1L MZF1 N4BP1 N4BP2L2 N4BP3 NAA50 NAB1 NABP1 NACA NAGLU NARS1 NBEAL2 NCAPG NCAPH NCBP1 NCBP2 NCBP3 NCF4 NCK2 NCOA6 NCOR2 NDC1 NDRG1 NDRG4 NDST1 NDUFA1 NDUFA3 NDUFB11 NDUFB4 NDUFV1 NEIL3 NEK1 NELFA NELFE NENF NET1 NFATC1 NFIB NFKB1 NFKBIA NFKBIL1 NFU1 NGRN NHLH2 NHP2 NID1 NID2 NIPA2 NIPSNAP1 NISCH NIT1 NKAPD1 NLGN4Y NLRP2 NME3 NME4 NME5 NNAT NNMT NNT NOC3L NOLC1 NONO NOP2 NOP56 NOSIP NPAS3 NPC2 NPDC1 NPEPL1 NPL NPLOC4 NPTX2 NR2F6 NRAS NRDC NRF1 NRIP1 NRL NSA2 NSD3 NSF NSL1 NSMAF NT5C NT5DC2 NTF3 NUBP2 NUBPL NUCKS1 NUDCD3 NUDT1 NUDT2 NUP160 NUP188 NUP205 NUP37 NUP43 NUP62 NUP85 NUP88 NUP93 NUP98 NUSAP1 NVL NXF1 NXF3 NXPH3 NXT1 OGN OLA1 OLAH OLFML2B OMD ORC3 ORC4 ORM1 OSBP2 OSBPL10 OVOL1 OXA1L OXSM OXSR1 OXTR P2RX1 P2RX5 P2RX7 P2RY1 P3H3 P4HA2 P4HB PA2G4 PACC1 PAFAH2 PAICS PAK3 PAK4 PALS1 PAPOLG PAPSS2 PARL PARP1 PARP2 PARP3 PARPBP PASK PATJ PATZ1 PAXIP1 PBK PCBD1 PCBP4 PCCA PCDHA9 PCDHB3 PCDHGC3 PCGF3 PCID2 PCIF1 PCLAF PCM1 PCNA PCSK1N PDCD6 PDE1B PDE3A PDE5A PDE6B PDE7B PDGFA PDGFC PDGFD PDGFRB PDHA1 PDHX PDPR PDXK PDZD8 PEA15 PEBP1 PEG10 PELP1 PEMT PEPD PER1 PEX10 PEX11B PEX5L PFDN2 PFKL PFN1 PGAM1 PGAP2 PGF PGM1 PGM3 PGPEP1 PGRMC1 PHB1 PHC2 PHC3 PHF20 PHF24 PHF3 PHGDH PHLDA3 PI4K2A PIAS2 PIDD1 PIERCE1 PIEZO1 PIGB PIGF PIGL PIGT PIH1D1 PIK3CA PIN1 PIP4K2B PIR PITPNA PITRM1 PKM PKP1 PKP3 PKP4 PLA2G4A PLA2G4C PLAAT1 PLAAT4 PLCE1 PLCL1 PLD2 PLEKHA1 PLEKHA5 PLEKHA6 PLEKHG3 PLEKHH3 PLEKHM1 PLEKHO1 PLEKHO2 PLK1 PLN PLOD1 PLOD3 PLP1 PLP2 PLPBP PLPP1 PLS1 PLSCR1 PLSCR4 PLXNB2 PLXNB3 PMM2 PNKP PNP PNPLA3 PNRC1 PODXL2 POF1B POFUT1 POGZ POLB POLE2 POLE3 POLR2D POLR2G POLR2H POLR2I POLR2K POLR2L POMP POP4 POP5 POPDC2 POU2F1 POU3F1 PPA1 PPA2 PPARA PPAT PPIB PPIF PPIG PPIH PPL PPM1G PPP1CA PPP1CC PPP1R12A PPP1R13B PPP1R3A PPP1R8 PPP2R1A PPP2R2A PPP2R3C PPP2R5E PPP3CB PPP3CC PPP4C PPP4R2 PPP6R3 PPRC1 PRAF2 PRC1 PRDX1 PRDX3 PRELID3B PRKACA PRKAG1 PRKAR2A PRKCB PRKCZ PRKG1 PRKRA PRKRIP1 PRLR PRMT2 PRMT5 PROZ PRPF3 PRPF39 PRPF4 PRR36 PRR7 PRRG2 PRSS23 PRUNE1 PRUNE2 PSAP PSD3 PSIP1 PSKH1 PSMA3 PSMA4 PSMA6 PSMA7 PSMB3 PSMB7 PSMB8 PSMC6 PSMD10 PSMD11 PSMD3 PSMD4 PSMD8 PSMD9 PSME1 PSME2 PSME3 PSME3IP1 PSME4 PSMG1 PSMG2 PSPH PSTPIP2 PTAFR PTCH2 PTER PTGDS PTGES2 PTGES3 PTGS1 PTK2 PTK6 PTK7 PTMA PTOV1 PTPN1 PTPN12 PTPN13 PTPN2 PTPN22 PTPRC PTPRF PTPRH PTPRK PTTG1 PUF60 PUM2 PUM3 PWP1 PXN PYCR1 PYGL QDPR QTRT1 RAB17 RAB1B RAB26 RAB28 RAB2A RAB35 RAB3B RAB3D RAB3GAP2 RAB40B RAB6B RABEP2 RABGGTB RACGAP1 RAD54B RAE1 RAF1 RALA RALY RAN RANBP1 RANBP10 RAP2A RAPSN RARG RARRES1 RASGRP1 RASGRP3 RASL10A RASSF2 RBM14 RBM22 RBM34 RBM38 RBM42 RBM8A RBMS1 RBX1 RCC1 RCHY1 RDH11 RDH14 RECQL4 REEP2 REEP4 REEP5 REPIN1 RER1 REV3L RFC2 RFC3 RFC4 RFTN1 RFX2 RGS1 RGS2 RHBDL1 RHOA RHOBTB3 RIC3 RIF1 RING1 RIPK2 RIPK4 RIPOR1 RIPOR2 RIT1 RLF RLIG1 RLN2 RNASEH2A RNF138 RNF14 RNF141 RNF34 RNFT2 RNMT RNPS1 RPA1 RPA2 RPA3 RPGR RPGRIP1L RPL11 RPL12 RPL13A RPL19 RPL24 RPL26 RPL27 RPL27A RPL31 RPL32 RPL34 RPL35 RPL36 RPL37A RPL41 RPL7A RPLP0 RPLP1 RPN1 RPN2 RPP30 RPS14 RPS15A RPS19 RPS2 RPS21 RPS23 RPS3A RPS4Y1 RPS6KA1 RPS6KA6 RPS6KB2 RREB1 RRP1B RRP7A RRS1 RSAD1 RTN2 RTRAF RUBCN RUNX1T1 RUNX2 RUVBL1 RUVBL2 RWDD1 RXYLT1 RYR3 S100A11 S100A6 S1PR1 S1PR5 SAC3D1 SACM1L SAE1 SARDH SAXO6 SCAMP1 SCAND1 SCAP SCARB1 SCARF1 SCCPDH SCFD1 SCLY SCMH1 SCN4A SCN7A SCNM1 SCNN1D SCP2 SCPEP1 SCRN1 SDC3 SDF2L1 SDHB SDHC SDS SEC14L2 SEC22A SEC23A SEC23B SEC23IP SEC61A1 SEC61G SECISBP2 SECISBP2L SEMA4F SEMA6C SERGEF SERPINB13 SERPINE2 SERPING1 SERTAD2 SETDB1 SEZ6L SF3A1 SF3A3 SF3B2 SF3B3 SFRP4 SFXN1 SGCG SH2B2 SH2B3 SH2D1A SH2D3A SH3GLB1 SHB SHLD2 SHOX2 SHQ1 SIGIRR SIGLEC7 SIGMAR1 SIRT4 SIRT6 SIT1 SIVA1 SKIC2 SKIC8 SKP1 SKP2 SLC12A7 SLC14A2 SLC17A5 SLC17A6 SLC19A2 SLC22A17 SLC23A2 SLC25A10 SLC25A11 SLC25A13 SLC25A24 SLC25A3 SLC25A32 SLC25A38 SLC25A4 SLC25A6 SLC2A4RG SLC30A1 SLC30A5 SLC34A2 SLC35B1 SLC35E2B SLC37A4 SLC38A1 SLC39A4 SLC46A3 SLC49A3 SLC4A3 SLC50A1 SLC52A1 SLC6A16 SLC6A8 SLC75A1 SLC7A4 SLC8A1 SLC9A7 SLC9D1 SLIRP SLK SMAD2 SMARCC1 SMARCD2 SMARCD3 SMARCE1 SMC4 SMG5 SMNDC1 SNAP29 SNAPC1 SNAPC2 SNAPC4 SNF8 SNIP1 SNRNP200 SNRNP25 SNRPA SNRPC SNRPD1 SNRPD3 SNRPE SNRPF SNX11 SNX13 SNX17 SNX24 SNX6 SNX7 SORBS3 SORCS3 SOX5 SP2 SPAG9 SPARCL1 SPATA20 SPATA7 SPC25 SPCS1 SPDL1 SPG21 SPI1 SPINT1 SPOCK3 SPON1 SPON2 SPRED2 SPRY4 SPSB3 SPTBN4 SPTLC2 SQLE SQOR SREBF1 SRM SRP54 SRPRB SRRD SRRM1 SRSF3 SRSF6 SRSF7 SSB SSBP1 SSH1 ST13 ST3GAL2 ST8SIA4 STAB1 STIL STK24 STK25 STK38L STK39 STMN1 STOM STON1 STT3A STUB1 STX11 STX12 SUGCT SUGP1 SUGP2 SULF1 SUPT16H SUPT7L SUPV3L1 SUV39H1 SV2A SVEP1 SYNCRIP SYP SYPL1 SZT2 TACC3 TADA3 TAF10 TAF11 TAF1A TAF1C TAF5 TAF5L TAF9 TAP2 TASOR TASOR2 TATDN2 TBC1D30 TBC1D5 TBC1D8B TBCB TBKBP1 TBP TBPL1 TBX19 TBX6 TCIM TCN2 TCP1 TCP11L1 TDG TDP1 TDRD7 TDRKH TEAD3 TECR TEF TENM4 TENT4A TEP1 TERF2 TES TESK1 TESK2 TET3 TEX10 TFAP2A TFDP1 TFEC TFG TFPI TFPI2 TGFBI TGM2 THAP7 THG1L TIMCC TIMELESS TIMM13 TIMM17A TIMM23 TIMM44 TIMM9 TIMP1 TINF2 TIPARP TJAP1 TJP1 TJP3 TK1 TK2 TKT TLCD3A TLE1 TLE3 TLR2 TLR3 TM4SF1 TM4SF5 TM9SF2 TM9SF3 TMBIM6 TMCO1 TMED1 TMED10 TMED2 TMED3 TMEFF1 TMEM106B TMEM109 TMEM11 TMEM134 TMEM140 TMEM147 TMEM160 TMEM176B TMEM183A TMEM204 TMEM208 TMEM243 TMEM268 TMEM33 TMEM38B TMEM50A TMEM94 TMEM97 TMOD3 TMPO TMPRSS2 TMSB10 TMX4 TNFAIP8 TNFRSF10B TNFSF15 TNFSF9 TNKS TNNI3 TNNT2 TNS2 TNS3 TOMM34 TOMM70 TOP2A TOP3A TOP3B TOX TP73 TPD52L1 TPI1 TPRKB TPX2 TRA2B TRAF3 TRAF5 TRAK2 TRAP1 TRAPPC10 TRAPPC2L TRAPPC3 TREM2 TRIAP1 TRIB3 TRIM23 TRIM28 TRIM32 TRIM33 TRIM38 TRIM45 TRIM46 TRIM68 TRIM9 TRIO TRIP13 TRMT112 TRMT2A TRO TRPC4 TRPS1 TSNAX TSNAXIP1 TSPAN13 TSPAN14 TSPAN3 TSPAN31 TSPAN4 TTC3 TTK TTLL1 TTYH1 TUBB TUBB4A TUBB6 TUBG1 TUFM TWF2 TXLNA TXNRD1 TYK2 TYMS U2AF2 UAP1 UAP1L1 UBE2A UBE2C UBE2E1 UBE2I UBE2K UBE2L6 UBE2Z UBE3C UBL4A UBOX5 UBR7 UBXN1 UBXN6 UBXN7 UFC1 UGDH UGGT2 ULK2 UMPS UNKL UPK1A UQCR10 UQCRH URI1 USP1 USP22 USP25 USP27X USP34 USP36 USP39 USP46 USP7 UTP11 UTP14A UTP3 UTP6 UXT VAC14 VAMP1 VAPA VAT1 VCL VCP VCPIP1 VDAC1 VDAC2 VDAC3 VDR VEGFA VEZF1 VGLL3 VIM VIPR1 VPS11 VPS13B VPS26A VPS28 VPS35 VPS52 VPS9D1 VRK1 VSNL1 VWA1 WARS1 WARS2 WASF2 WASHC4 WBP2 WDHD1 WDR12 WDR18 WDR26 WDR44 WDR76 WDR77 WDTC1 WEE1 WFS1 WIPF2 WNT6 WSB2 WWP1 XBP1 XDH XPO4 XPO7 XRCC4 XRCC5 YARS1 YBX3 YIPF3 YIPF4 YIPF6 YJU2B YME1L1 YOD1 YPEL1 YTHDC1 YTHDF1 YTHDF2 YY1 ZBBX ZBTB6 ZBTB7B ZC2HC1C ZC3H11A ZC3H12A ZC3H13 ZC3H3 ZC3H4 ZC3HAV1 ZCCHC4 ZDHHC13 ZDHHC18 ZDHHC6 ZER1 ZFAND1 ZFAND3 ZFP2 ZFP36 ZFPL1 ZKSCAN4 ZKSCAN8 ZMAT4 ZMAT5 ZMPSTE24 ZMYM3 ZNF136 ZNF146 ZNF165 ZNF174 ZNF180 ZNF215 ZNF225 ZNF234 ZNF235 ZNF267 ZNF277 ZNF280D ZNF292 ZNF334 ZNF337 ZNF34 ZNF384 ZNF395 ZNF430 ZNF440 ZNF442 ZNF506 ZNF550 ZNF557 ZNF609 ZNF646 ZNF667 ZNF668 ZNF671 ZNF74 ZNF79 ZNF821 ZNF839 ZNHIT3 ZSCAN9 ZWILCH ZWINT ZXDC
